Gene lists read by software from the paper's tables and supplementary files (Rummagene). Names were converted to human gene symbols, whatever the organism studied; row order is not kept.

Genes (7): ATP5PF F2 F3 F5 F7 F8 F9
Column: v1.xml-Table_2-Unnamed_7

Paper: PMC12888839
